Gene lists read by software from the paper's tables and supplementary files (Rummagene). Names were converted to human gene symbols, whatever the organism studied; row order is not kept.

Genes (104): MAPK9 ATG7 MTDH ATG5 PEBP1 VDAC2 BACH1 DNAJB6 SNX4 SAT1 NOX3 ALOX15 LONP1 ATG13 HMGB1 GABARAPL2 DPP4 TFRC ALOX5 PGD CYBB NCOA4 TFR2 NOX5 DUOX2 GOT1 MAP1LC3A KEAP1 HILPDA SCP2 CARS1 SLC1A5 CDO1 ULK1 TP53 NOX4 ACVR1B EMC2 PHKG2 TGFBR1 ELAVL1 MAPK14 WIPI1 MIOX EGFR CDKN2A ATP5MC3 NOX1 PANX1 ACO1 HMOX1 MAPK3 G6PD ZEB1 PRKAA2 TLR4 LPIN1 FBXW7 ATG4D BID CS EPAS1 LPCAT3 ATG3 MYB ACSL4 ALOXE3 KRAS DUOX1 ATF3 HRAS MAPK8 EGLN2 RPL8 ATG16L1 ATM TF MAPK1 GLS2 ALOX12 NRAS BAP1 YY1AP1 TNFAIP3 BECN1 IDH1 SIRT1 ULK2 FLT3 ALOX15B WIPI2 ACSF2 CHAC1 IFNG IREB2 PIK3CA HIF1A ABCC1 ANO6 PRKAA1 ALOX12B SLC38A1 SOCS1 GABARAPL1
Column: SupplementaryFile2.xlsx-ferr_gene_driver-Symbol

Genes (105): NOX5 ABCC1 TNFAIP3 ATG5 VDAC2 ATF3 LPIN1 LPCAT3 DPP4 NRAS IFNG LONP1 NOX4 NOX3 WIPI1 GOT1 ATG13 SAT1 ACSF2 EGFR DNAJB6 MAPK1 PHKG2 ULK2 ATG16L1 MAPK9 CARS1 GLS2 ALOXE3 ATG4D MIOX ATG7 NCOA4 ACVR1B CHAC1 HILPDA MAPK8 ACSL4 TGFBR1 EMC2 HRAS PRKAA1 TAFAZZIN EGLN2 IDH1 IREB2 MTDH TLR4 ALOX15 ATM ALOX12 KRAS TP53 ATG3 SNX4 ELAVL1 MYB ALOX15B TF G6PD ZEB1 EPAS1 PRKAA2 BACH1 PIK3CA BECN1 MAPK3 SCP2 SOCS1 FBXW7 TFR2 MAP1LC3A WIPI2 SLC1A5 CDKN2A KEAP1 MAPK14 PANX1 SLC38A1 CYBB TFRC ALOX12B NOX1 SIRT1 FLT3 DUOX1 PGD BAP1 CDO1 ALOX5 CS ANO6 RPL8 ULK1 ATP5MC3 GABARAPL2 YY1AP1 ACO1 HMGB1 BID DUOX2 GABARAPL1 PEBP1 HIF1A HMOX1
Column: SupplementaryFile2.xlsx-ferr_gene_driver-HGNC_ID

Genes (104): HMGB1 UBC HMOX1 TXNRD1 ALOX12 STEAP3 ASNS EIF2AK4 SESN2 HAMP RELA MAFG SLC7A11 SETD1B HERPUD1 ZFP69B NGB DDIT4 EIF2S1 TSC22D3 ALB NFE2L2 RPL8 HSPB1 SLC2A8 SELENOS YWHAE PCK2 TUBE1 HIC1 TXNIP LURAP1L STMN1 PRDX1 ATF3 RIPK1 NNMT HSD17B11 BNIP3 IL33 SLC7A5 ARRDC3 TRIB3 IREB2 GPX2 HBA1 SLC2A6 GDF15 SLC2A1 VLDLR PTGS2 MAPK14 ALOX15 SLC40A1 RRM2 XBP1 IL6 FTH1 KLHL24 SRXN1 ATF4 ANGPTL7 ALOX5 RGS4 SLC3A2 AGPAT3 DRD5 AURKA TF HNF4A ACSF2 CXCL2 GPX4 CEBPG FTL ELAVL1 CHAC1 GPT2 TFAP2C JDP2 MAP3K5 VEGFA NOS2 GABPB1 SLC1A4 NCF2 PLIN4 HAVCR1 MT3 PSAT1 SLC2A14 DRD4 TFRC DUSP1 SP1 ATP6V1G2 CAPG DDIT3 SLC2A3 OXSR1 SLC2A12 ATP5MC3 ZNF419 CBS
Column: SupplementaryFile2.xlsx-ferr_gene_marker-Symbol

Genes (103): DRD4 TUBE1 ATF4 SELENOS STEAP3 PLIN4 STMN1 CEBPG KLHL24 CAPG ZNF419 IREB2 ACSF2 SLC40A1 ASNS SRXN1 TRIB3 SLC2A8 EIF2AK4 HAMP RIPK1 SLC2A6 GDF15 SLC7A11 PSAT1 ZFP69B HERPUD1 ALOX12 HMGB1 TXNIP TF HIC1 VEGFA VLDLR GPT2 XBP1 HSPB1 SLC7A5 SLC2A12 YWHAE MT3 DRD5 FTH1 TXNRD1 MAP3K5 RELA TFRC ALB EIF2S1 FTL SLC3A2 AGPAT3 ATP5MC3 TFAP2C SETD1B PRDX1 SLC1A4 CBS JDP2 ARRDC3 ALOX15 RPL8 IL6 LURAP1L ANGPTL7 SP1 HMOX1 MAPK14 NNMT MAFG SESN2 IL33 ATF3 SLC2A14 AURKA RRM2 GPX4 TSC22D3 NOS2 GABPB1 SLC2A3 CHAC1 PTGS2 ELAVL1 OXSR1 BNIP3 DUSP1 DDIT3 SLC2A1 HSD17B11 ATP6V1G2 HNF4A GPX2 PCK2 NCF2 RGS4 HBA1 DDIT4 NFE2L2 UBC ALOX5 NGB CXCL2
Column: SupplementaryFile2.xlsx-ferr_gene_marker-HGNC_ID

Genes (61): CISD1 HELLS ATF4 NFS1 BRD4 HMOX1 TP53 HIF1A CA9 GPX4 LAMP2 JUN CHMP5 STAT3 FH FTMT AIFM2 SRC ENPP2 SLC3A2 PRDX6 TMBIM4 CAV1 CISD2 NF2 HSPB1 RB1 FTH1 SCD ACSL3 PROM2 AKR1C2 CD44 SQSTM1 NQO1 MTOR NFE2L2 CHMP6 FANCD2 MT1G GCLC CDKN1A SESN2 HSPA5 AKR1C3 SLC7A11 SLC40A1 OTUB1 ISCU HSF1 PLIN2 MUC1 TP63 PML VDAC2 BMAL1 GCH1 FADS2 ZFP36 AKR1C1 CBS
Column: SupplementaryFile2.xlsx-ferr_gene_suppressor-Symbol; SupplementaryFile2.xlsx-ferr_gene_suppressor-HGNC_ID

Paper: PMC12375643
